Paper: PMC9885131 (part 3 of 3)
Source: Rummagene, which extracts columns of genes from supplementary tables. Genes are given as human symbols even where the study used another organism, and not in the table's order.

Column: Table1.XLSX-Sheet3-Unnamed_26
Caption: Click here for additional data file
Genes (338): FAM216A TMEM116 OAS2 STX2 MED13L ANO4 ZNF10 RNF10 HSPB8 POC1B-GALNT4 STAB2 PAWR ACADS PIWIL1 HIP1R TMTC3 FBRSL1 CHPT1 SFSWAP C12orf42 TRIAP1 MYF5 GOLGA3 ATP2B1 TMCC3 FBXO21 PWP1 CAMKK2 UQCC6 SUDS3 RAN DDX55 CMKLR1 ABTB3 LRRIQ1 GNPTAB POP5 NR1H4 COQ5 SSH1 CCDC92 RBM19 SNRNP35 ADGRD1 ALX1 CCDC38 USP30 ATP2A2 SRRM4 RPH3A RPL6 APAF1 SETD1B HAL GAS2L3 ULK1 OTOGL SCYL2 ANKS1B TDG NTS HCAR3 ZNF26 VPS29 ANKRD13A VSIG10 B3GNT4 ACTR6 SYCP3 RILPL1 NUDT4B MPHOSPH9 PRKAB1 SIRT4 TCTN2 TMEM119 ARL6IP4 BLTP3B ANAPC7 CLIP1 PPP1CC HVCN1 PPTC7 PEBP1 CEP83 TMED2 RFC5 SBNO1 KERA HNF1A DTX1 LHX5 CKAP4 MGAT4C WASHC4 METAP2 TXNRD1 PLXNC1 DRC10 SRSF9 SOCS2 DDX51 C12orf76 TRPV4 RPLP0 PITPNM2 LIN7A USP44 EID3 GLT1D1 NOPCHAP1 WASHC3 BICDL1 ISCU OAS1 NOC4L RIMBP2 CFAP251 MTERF2 C12orf75 VEZT CCDC59 NUDT4 CFAP73 NTN4 MAP1LC3B2 PPFIA2 CCER1 DAO RFLNA GPN3 FAM222A HSP90B1 SLC15A4 WSCD2 MLXIP C12orf43 ALKBH2 OGFOD2 DENR RHOF APPL2 MRPL42 DIABLO PLBD2 PARPBP DCN NCOR2 KMT5A RNFT2 CHST11 VPS37B MSI1 CIT TBX3 ZNF268 DYNLL1 MMP17 ANKLE2 DUSP6 ERP29 NUAK1 ZNF84 ALDH2 RITA1 POLR3B EP400 EIF2B1 COX6A1 MMAB RNF34 GALNT9 UNC119B WSB2 SNRPF ABCB9 NDUFA12 CUX2 RILPL2 MYF6 GALNT4 SART3 TAOK3 ALDH1L2 CCDC62 ACACB TPCN1 TMPO UNG HCAR1 TMEM132D POLE IFT81 SPIC LTA4H ACAD10 ZNF140 SDSL SELPLG TBX5 SLC8B1 HRK FICD PLEKHG7 TSPAN19 DEPDC4 RASAL1 DRAM1 ATXN2 KDM2B POC1B SLC17A8 RFX4 CABP1 TCHP SPPL3 NR2C1 TMEM233 ZC3H11D MORN3 SH2B3 HCFC2 MLEC ANAPC5 BRAP HCAR2 PPP1R12A ZNF605 TMTC2 AMDHD1 ATP6V0A2 TMEM263 IL31 CEP290 PUS1 GATC HPD NT5DC3 KCTD10 EEA1 OAS3 PXMP2 TCP11L2 SLC5A8 PLA2G1B MYBPC1 TCTN1 SCARB1 SVOP NAA25 ORAI1 PXN NEDD1 BCL7A OASL GTF2H3 ZCCHC8 RIC8B MTRFR LRRC43 RAB35 NUP37 SLC41A2 MVK EPYC SLC25A3 FGD6 DHX37 UBE3B UBC PHETA1 SYT1 AACS BRI3BP FOXN4 GCN1 RASSF9 PAH KSR2 CDK17 TRAFD1 PMCH GLTP METTL25 KITLG FBXW8 TMEM132B UTP20 IGF1 FZD10 SDS DNAH10 ELK3 SPRING1 IKBIP CDK2AP1 PGAM5 ZNF664 NOS1 CHFR VPS33A P2RX2 SLC6A15 ASCL4 NFYB PTPN11 CRADD MYO1H CORO1C ACSS3 CCDC60 LUM HECTD4 DDX54 MYL2 UBE2N TESC RLIG1 ASCL1 CCDC63 BTG1 GIT2 RSRC2 PTPRQ TMEM120B GLT8D2 CRY1 TMEM132C P2RX7 RAD9B P2RX4 KNTC1 MAPKAPK5 GARIN6 PRDM4 ARL1 ARPC3 PSMD9

Column: Table1.XLSX-Sheet3-Unnamed_28
Caption: Click here for additional data file
Genes (273): CIB4 FEZ2 IFT172 EHD3 SOX11 PPP4R3B SRD5A2 SLC66A3 YPEL5 NRBP1 KRTCAP3 ASXL2 SLC5A6 ADI1 TCF23 ACYP2 DYNC2LI1 MAP4K3 STRN ERLEC1 ARHGEF33 RPS7 DHX57 COLEC11 DNMT3A ZFP36L2 PTRHD1 CENPA GPR75 HAAO HS1BP3 CIMIP2C KCNS3 MEMO1 OST4 AGBL5 ALLC CENPO NBAS STON1-GTF2A1L STPG4 KIF3C WDR35 PNPT1 YIPF4 TMEM18 CAD TRIM54 TRIB2 DDX1 DNAJC5G OXER1 CCDC85A MPV17 PUM2 RHOQ MYCN CHAC2 MFSD2B MAPRE3 CIMIP5 PPP1CB EFR3B RDH14 MSH2 PRKD3 MATN3 LCLAT1 GPATCH11 KCNK3 SLC4A1AP CDC42EP3 MRPL33 COX7A2L ATP6V1C2 LRPPRC APOB HNRNPLL NLRC4 DPYSL5 CRIM1 PRKCE FAM228A NT5C1B GALNT14 ASB3 MTIF2 CFAP36 LAPTM4A EMILIN1 SPTBN1 CRIPT CYRIA KLF11 TRMT61B KCNF1 CAMKMT NDUFAF7 CGREF1 PDIA6 HADHB ITGB1BP1 STON1 LDAH EPAS1 SIX2 TAF1B WDCP TSPYL6 EML6 GEMIN6 PXDN ADAM17 SNTG2 EML4 LHCGR SF3B6 CMPK2 PREB ZNF513 UBXN2A PPM1G RAB10 ATAD2B PPP1R21 MSH6 GALM CALM2 EPCAM ZNF512 GPN1 THADA DNAJC27 RBKS RAD51AP2 RASGRP3 POMC TRAPPC12 PLB1 SPDYA ALK MORN2 FKBP1B E2F6 QPCT CAPN13 TP53I3 MSGN1 TMEM178A UCN ABCG8 KHK YWHAQ DPY30 CAPN14 ITSN2 PIGF BABAM2 ATL2 MYT1L TTC27 NT5C1B-RDH14 SMC6 GCKR HADHA SLC8A1 EFEMP1 ADCY3 ATRAID SRBD1 GTF2A1L SUPT7L ABCG5 SLC3A1 SOS1 VIT GRHL1 TOGARAM2 EIPR1 GREB1 VSNL1 EIF2B4 ODC1 SDC1 HEATR5B GAREM2 FAM110C TSLIG3A CLIP4 DRC1 GEN1 SULT6B1 FNDC4 RSAD2 RPS27A TTC7A SLC30A6 RHOB SLC30A3 ID2 LBH ADGRF3 LTBP1 CPSF3 SLC35F6 NTSR2 ATP6V1E2 SOCS5 DTNB SELENOI SH3YL1 ASAP2 PREPL RTN4 CCDC88A NOL10 NCOA1 PKDCC WDR43 RNF144A FBXO11 KIDINS220 IAH1 GTF3C2 SIX3 ROCK2 SPATA31H1 PLEKHH2 ACP1 OSR1 ALKAL2 CIMIP6 CYS1 HPCAL1 THUMPD2 MCFD2 FOSL2 GPR75-ASB3 FSHR EIF2AK2 TTC32 SNX17 PCARE TPO TMEM214 NRXN1 OTOF MTA3 CDKL4 ABHD1 GDF7 RRM2 CYP1B1 CCDC121 CLHC1 PPM1B KCNG3 PSME4 LRATD1 MBOAT2 KLHL29 PFN4 SRSF7 RMDN2 RNASEH1 CEBPZ LPIN1 BIRC6 XDH PRR30 SPAST KCNK12 FOXN2

Column: Table1.XLSX-Sheet3-Unnamed_29
Caption: Click here for additional data file
Genes (14): RFLNB RPH3AL TRARG1 NXN TIMM22 BHLHA9 GEMIN4 DOC2B LIAT1 VPS53 GLOD4 MRM3 ABR TLCD3A

Column: Table1.XLSX-Sheet3-Unnamed_30
Caption: Click here for additional data file
Genes (981): ACKR5 GNPTAB DTX3 FZD10 IRAK4 CORO1C BTG1 DYRK4 POLR3B SLC11A2 PFDN5 CDCA3 P2RX4 IAPP ANKLE2 VAMP1 COL2A1 NUDT4 GSG1 NCOR2 OR6C2 TUBA1B GIT2 SLC2A14 PAWR OR6C76 SETD1B CEP290 B3GNT4 COX14 GLIPR1L2 ETFRF1 ATXN7L3B TRHDE DDX47 SDS NEMP1 KLRC4 PMCH MPHOSPH9 RDH5 PTPRQ CDK2 PHETA1 NTF3 MAP1LC3B2 ZNF605 MBD6 MLF2 DTX1 XPOT PMEL CCDC63 NDUFA12 SLC16A7 TAS2R42 TROAP GLIPR1 RNF34 PGAM5 ATF7IP BCAT1 ACAD10 LTA4H PLCZ1 FAM234B SPX KCNA6 EPYC AQP2 PIANP AAAS MYL2 CCDC92 CCER1 TMEM106C PHC1 ULK1 OAS2 HELB KLRK1 LRRC23 FBXL14 NAB2 SCARB1 MCRS1 PTPRB A2ML1 PRPH CD9 TMPRSS12 CD63 SMAGP ZC3H11D APOLD1 SSPN PIK3C2G FBXO21 DAZAP2 ARHGAP9 INHBC FKBP4 WNT5B SYT1 RPS26 ZFC3H1 ST8SIA1 KANSL2 MYO1H ARHGEF25 PAH ETNK1 LAG3 LACRT RPL6 CSRNP2 ARHGDIB EIF4B SLC8B1 BICD1 GRIP1 SBNO1 H2AJ CLEC12B MFAP5 APOBEC1 TAC3 ANKS1B PDE1B KCNJ8 ATN1 NUAK1 CHD4 STAB2 CS TEAD4 PTPRR TMEM233 LARP4 TBX3 RBP5 PHB2 OTOGL RPLP0 PPTC7 PPHLN1 PLEKHG6 VEZT KMT5A SENP1 ART4 RDH16 CCNT1 CBX5 PLEKHG7 AVPR1A LPAR5 PIWIL1 PXMP2 TPH2 TMTC3 PRPF40B PTHLH SNRNP35 KRT71 PRB2 GLT1D1 DPPA3 ACADS KRT75 CPSF6 PARPBP GATC VWF GALNT9 KCNH3 KCNA1 MMP19 ESPL1 YBX3 TARBP2 ANO6 METAP2 GXYLT1 ACSS3 BRAP FAM216A ING4 KRT72 PTPRO ZNF84 RARG POLE PLXNC1 SCAF11 AMHR2 NOC4L ATP5MC2 SPRYD3 KITLG CLEC4D USP30 TBC1D15 PDE6H USP44 UBE2N WASHC4 RFX4 ZNF384 TMCC3 GALNT8 SART3 GPR19 FIGNL2 COQ5 TCTN1 H1-7 CRY1 NANOGNB PYROXD1 IFNG NACA SRSF9 CHST11 EIF2B1 FAABTP KNTC1 UQCC6 NCKAP1L C1RL CNOT2 MED13L ATP2B1 HOXC11 BBS10 FGFR1OP2 OLR1 CLEC9A ERP29 TMEM132D HOXC13 RBMS2 THAP2 ZNF664 LMBR1L SDR9C7 KRT84 ITPR2 C12orf76 WNK1 PKP2 PDE3A ORMDL2 HVCN1 LRTM2 BICDL1 SUDS3 ZC3H10 AQP5 KRT7 FAM186A TUBA1C B4GALNT1 KLRC4-KLRK1 NUP37 PPP1CC RIC8B BCL2L14 ZNF705A METTL1 CLEC1B CPNE8 FAM222A NANOG PLBD2 ABTB3 IL23A CNPY2 ACRBP KRT4 TNFRSF1A FKBP11 SYCP3 TAS2R43 DENND5B M6PR CD69 FAM90A1 CLEC2D KCTD10 BLTP3B TMEM119 STYK1 PRR13 TMBIM6 RBM19 SLC61A1 RSRC2 BHLHE41 PEX5 OR6C3 C12orf57 BEST3 SINHCAF SLC4A8 HCFC2 OGFOD2 KRT86 RAB35 C1S SLC48A1 NELL2 EMP1 DDX23 SCNN1A LRRC10 HNRNPA1 HCAR3 LETMD1 ANKRD13A FAM186B PLBD1 SLC6A13 TBX5 KLRF2 OR6C4 MRPL51 ANKRD52 DBX2 KIF21A GRIN2B PCED1B OR6C1 STRAP OR10P1 KRT3 GAPDH HIGD1C PUS7L SOCS2 MED21 ATP23 TSPAN11 OR9K2 GLS2 CKAP4 LMNTD1 HDAC7 KCNC2 YAF2 PWP1 CALCOCO1 PRKAG1 PRICKLE1 IGFBP6 ENO2 DCN ZNF10 EP400 PPM1H FMNL3 DHH INHBE TRAFD1 OR8S1 NUP107 HIP1R STAC3 OAS1 CCDC38 LRRC43 TAOK3 CAPZA3 SOX5 RPH3A PDZRN4 TAS2R7 TMEM52B APPL2 CRACR2A PAN2 RILPL1 HRK H4C16 FRS2 ERP27 CCDC59 SMARCC2 CUX2 TMT1A ZNF140 ZCCHC8 FBXW8 ANAPC7 RAD9B BMAL2 DYNLL1 PRB4 P3H3 INTS13 ENDOU TSPAN8 SLC35E3 APOF KRT76 KLRC1 SPATS2 TBC1D30 PZP TNS2 KRT18 HOXC10 CRADD LRIG3 COXFA4L2 ATG101 MORN3 TRIAP1 CDK17 BRI3BP KRT85 NTS IFFO1 YARS2 CIT OR10A7 TAS2R46 VSIG10 KRT81 MAPKAPK5 DGKA MYBPC1 NEUROD4 EMG1 PCBP2 CCDC91 GDF11 HOXC5 LYZ FGD4 KLRC3 GUCY2C CD163L1 EEF1AKMT3 KRR1 RAPGEF3 NPFF CMKLR1 PRDM4 CCND2 AKAP3 GPRC5D MGST1 PRMT8 HOXC9 LMO3 EPS8 KLRG1 ALKBH2 DDX51 SOAT2 CSRP2 TMTC2 NXPH4 MRPS35 FAIM2 GLTP NRIP2 RESF1 MIP ETFBKMT DUSP16 AACS HAL IRAG2 KRT77 PRB1 RNF41 UNC119B FAR2 PRR4 SLC15A4 ORAI1 C1QL4 PRB3 AGAP2 PYM1 ANP32D CCDC77 SP7 MSRB3 RAB3IP CCT2 B4GALNT3 DCD ALX1 GPD1 REDIC1 TPCN1 GPRC5A DENR PTMS HNF1A SCYL2 SLC38A4 CLEC1A NR2C1 NOPCHAP1 FICD VPS37B CCDC184 CEP83 NT5DC3 UTP20 WBP11 GOLT1B USP15 SLC2A3 RPAP3 GTSF1 TMT1B DNAJC22 ACVR1B NDUFA9 CAMKK2 GOLGA3 C12orf75 ANO2 KRT2 MRPL42 HOXC4 ATP2A2 BORCS5 OR10AD1 TUBA1A ATF7 SMCO3 GPR84 RFC5 POC1B WSB2 KRT6A UNG IQSEC3 GPR162 SMUG1 HECTD4 SLC25A3 WASHC3 COX6A1 SLC17A8 USP5 CFAP73 TAS2R30 HPD KLRD1 ERGIC2 GYS2 CPM MMP17 C12orf42 RAB21 MMAB ERBB3 OR6C6 MAGOHB DNAH10 SSH1 IKBIP SPPL3 UBE3B RECQL ASCL1 CACNA1C SLC6A12 DDN TMEM120B PEBP1 ZNF641 ZNF268 LEMD3 ATXN2 ARID2 PARP11 KSR2 RASSF3 TAMALIN GABARAPL1 C3AR1 TCTN2 MYF6 KRT82 CDKN1B EID3 AQP6 C2CD5 LUM ADAMTS20 RLIG1 LTBR MYO1A DRC10 LDHB PTPN6 ITGA7 TFCP2 SP1 ACVRL1 SLCO1B1 HOXC6 KRT80 CLEC6A KLRC2 METTL25 CHPT1 VDR OR6C74 FOXN4 AMDHD1 CD163 TMEM116 PA2G4 SLCO1B3 MTERF2 NAP1L1 PRKAB1 TAS2R9 IL26 FGF23 RITA1 ELK3 TAFA2 PITPNM2 STAT6 ADCY6 ASCL4 VPS29 ACSM4 GDF3 PRH2 DUSP6 CCDC62 CMAS PIP4K2C KDM5A TCP11L2 ABCC9 WNT10B CLSTN3 LHX5 RXYLT1 SFSWAP NCKAP5L CLEC4A CELA1 GALNT4 LRRK2 CLEC7A SARNP KDM2B NEDD1 SRGAP1 COPZ1 P2RX7 PRH1 KLRB1 POP5 LRRIQ1 TIMELESS RILPL2 NOS1 TSPAN19 C12orf71 RACGAP1 IL31 ASIC1 NUDT4B DDX55 CABP1 HOXC12 TULP3 PHLDA1 SLC6A15 KLHL42 TAPBPL ANKRD33 STAT2 KRT1 OVCH1 MLEC TM7SF3 CLEC4C ETV6 RND1 NECAP1 GNB3 POC1B-GALNT4 RIMBP2 DYRK2 HSPB8 TMEM263 LIN7A ZNF385A ZNF26 IPO8 SPSB2 ITFG2 DPY19L2 DCTN2 BCL7A TMBIM4 DDX11 SMCO2 TAS2R20 SUOX KIF5A PFKM AICDA VPS33A MAP3K12 CERS5 COPS7A LRP1 SELPLG SLC15A5 GTF2H3 FOXM1 KRT6B HMGA2 TMPO HOXC8 TMEM132C NOP2 RAD52 RNF10 KCNA5 TSPAN31 CCDC60 CTDSP2 ADGRD1 ADIPOR2 MYF5 FGF6 ARL1 NFE2 TMEM132B OR6C70 PRIM1 SLCO1C1 MGP SPRYD4 LGR5 KERA SYT10 ALDH2 SH2B3 NINJ2 GAS2L3 TAS2R50 LALBA ACACB CLEC4E NAV3 GLIPR1L1 RIMKLB NR1H4 CAPRIN2 GLT8D2 KRAS TESC LIMA1 LLPH NAA25 GALNT6 NR4A1 AMIGO2 ATP6V0A2 P2RX2 STX2 CSAD KRT5 TDG NFYB BLOC1S1 SAXO6 DEPDC4 ISCU OASL SLC38A1 MANSC4 MLXIP KRT78 RASSF9 DNM1L R3HDM2 ARPC3 TAS2R19 COQ10A KRT83 AEBP2 CHFR HCAR2 OS9 CAND1 DIP2B PLEKHA5 LRP6 AVIL BAZ2A MUCL1 SDSL ANAPC5 RAD51AP1 CLEC2B IRAK3 RHNO1 BIN2 ABCB9 KRT73 MSI1 POU6F1 DAO GARIN6 PPP1R1A TRPV4 DIABLO SRRM4 GLI1 TBK1 GNS FERRY3 PTPN11 NCAPD2 RHOF ACTR6 ASB8 ESYT1 KCNMB4 DDX54 TAS2R13 KRT8 OAS3 SLC39A5 YEATS4 ABCD2 TAS2R10 RERGL ARL6IP4 CFAP251 DNAI7 LPCAT3 PTGES3 PPP1R12A KICS2 SLC38A2 RPL41 TSPAN9 ALDH1L2 ALG10B ERC1 GPN3 HSD17B6 ITGB7 APAF1 REP15 RNFT2 CLIP1 TMEM117 RASSF8 PUS1 KRT79 SIRT4 SLC5A8 MDM2 TESPA1 OSBPL8 ATP5F1B TPI1 ZDHHC17 MTRFR CACNA2D4 SLCO1A2 CLEC2A SLC2A13 IFT81 IKZF4 DRC2 ARF3 PPFIA2 C12orf56 CD4 RERG BCDIN3D OR6C65 RAP1B RAN AMN1 DRAM1 C12orf43 TXNRD1 ZNF740 DERA WNT1 WSCD2 SPRING1 IL22 SVOP RHEBL1 UBC STK38L MON2 RFLNA E2F7 C12orf60 C1R MYL6 CAPS2 HCAR1 ATF1 KLRF1 A2M WIF1 KRT6C TAS2R31 DDIT3 PXN SCN8A TIGAR HSP90B1 SPIC MANSC1 ITGA5 ANO4 OR6C68 HEBP1 DNAJC14 CLEC12A GCN1 MYL6B FBRSL1 TMTC1 TAS2R8 CYP27B1 DHX37 MGAT4C FOXJ2 CDK4 TSFM RASAL1 TWF1 PPFIBP1 PLA2G1B NTN4 SNRPF FGD6 CNTN1 MYG1 SHMT2 TCHP NABP2 ZBTB39 CD27 KRT74 RAB5B DCP1B SMARCD1 H3-5 ZCRB1 EEA1 CREBL2 LYLDT1 OR6C75 PSMD9 TMED2 IGF1 ALG10 CACNB3 SLC41A2 CDK2AP1 TAS2R14 MVK

Column: Table1.XLSX-Sheet1-Unnamed_2
Caption: Click here for additional data file
Genes (6): TCAP PGAP3 PNMT ERBB2 MIEN1 GRB7

Column: Table1.XLSX-Sheet1-Unnamed_12
Caption: Click here for additional data file
Genes (7): TACC3 NSD2 SLBP FAM53A TMEM129 FGFR3 LETM1

Column: Table1.XLSX-Sheet1-Unnamed_18
Caption: Click here for additional data file
Genes (7): PLEKHA2 PLPP5 FGFR1 NSD3 TACC1 LETM2 DDHD2

Column: Table1.XLSX-Sheet1-Unnamed_21
Caption: Click here for additional data file
Genes (5): SLC48A1 RAPGEF3 VDR HDAC7 ENDOU

Column: Table1.XLSX-Sheet1-Unnamed_27
Caption: Click here for additional data file
Genes (8): TRAF2 LCNL1 LCN12 PTGDS PAXX CLIC3 FBXW5 C8G

Column: Table1.XLSX-Sheet1-Unnamed_28
Caption: Click here for additional data file
Genes (5): TGIF1 MYL12B MYL12A DLGAP1 MYOM1

Column: Table1.XLSX-Sheet1-Unnamed_29
Caption: Click here for additional data file
Genes (9): ITGB4 SAP30BP ERLN H3-3B UNK SMIM5 GALK1 RECQL5 MYO15B

Column: Table1.XLSX-Sheet1-Unnamed_30
Caption: Click here for additional data file
Genes (6): ZMPSTE24 TMCO2 PPT1 COL9A2 RLF CAP1

Column: Table1.XLSX-Sheet1-Unnamed_31
Caption: Click here for additional data file
Genes (19): LRRC14B PDCD6 TERT SLC9A3 BRD9 AHRR SLC6A19 CLPTM1L TPPP PLEKHG4B NKD2 EXOC3 SDHA SLC12A7 SLC6A18 CEP72 CCDC127 ZDHHC11 TRIP13

Column: Table1.XLSX-Sheet1-Unnamed_34
Caption: Click here for additional data file
Genes (7): COLGALT1 JAK3 B3GNT3 INSL3 FCHO1 UNC13A MAP1S

Column: Table1.XLSX-Sheet1-Unnamed_36
Caption: Click here for additional data file
Genes (14): COPS6 ZNF3 LAMTOR4 MCM7 GAL3ST4 GPC2 TAF6 AZGP1 TRAPPC14 ZKSCAN1 AP4M1 CNPY4 MBLAC1 ZSCAN21

Column: Table1.XLSX-Sheet1-Unnamed_39
Caption: Click here for additional data file
Genes (5): COX8A OTUB1 NAA40 RCOR2 MARK2

Column: Table1.XLSX-Sheet1-Unnamed_45
Caption: Click here for additional data file
Genes (14): CEACAM19 CBLC APOC2 PVR CLPTM1 APOC4 APOC1 BCL3 BCAM CEACAM16 RELB APOE NECTIN2 TOMM40

Column: Table1.XLSX-Sheet1-Unnamed_47
Caption: Click here for additional data file
Genes (42): TPI1 LRRC23 MRPL51 C12orf57 P3H3 PLEKHG6 USP5 COPS7A LPAR5 IFFO1 ATN1 VAMP1 LPCAT3 PHB2 NCAPD2 SCNN1A GAPDH CD4 PTMS ACRBP SPSB2 CD27 TAPBPL C1R ENO2 C1S MLF2 C1RL PIANP ZNF384 CDCA3 LTBR TNFRSF1A EMG1 GNB3 CHD4 ING4 NOP2 CD9 GPR162 LAG3 PTPN6

Column: Table1.XLSX-Sheet1-Unnamed_48
Caption: Click here for additional data file
Genes (23): TSKU AAMDC USP35 INTS4 LRRC32 NDUFC2 KCTD14 THAP12 ACER3 MYO7A RSF1 B3GNT6 OMP THRSP GDPD4 CLNS1A NDUFC2-KCTD14 PAK1 ALG8 EMSY KCTD21 CAPN5 AQP11

Column: Table1.XLSX-Sheet1-Unnamed_55
Caption: Click here for additional data file
Genes (5): CENPB HSPA12B ADISSP SPEF1 CDC25B

Column: Table1.XLSX-Sheet2-Unnamed_8
Caption: Click here for additional data file
Genes (11): ARID1A ZDHHC18 NUDC SFN PIGV KDF1 TENT5B TRNP1 GPATCH3 NR0B2 GPN2

Column: Table1.XLSX-Sheet2-Unnamed_9
Caption: Click here for additional data file
Genes (11): SALL3 CTDP1 ATP9B ADNP2 SLC66A2 PARD6G TXNL4A RBFA HSBP1L1 NFATC1 KCNG2

Column: Table1.XLSX-Sheet2-Unnamed_11
Caption: Click here for additional data file
Genes (264): CASC3 KRTAP9-8 KRTAP3-1 KRT31 KRT34 CCL11 LASP1 RPL19 TUBG1 CCL4L2 JUP PSMC3IP AATF GHDC ATP6V0A1 PLXDC1 MMP28 UNC45B KRT10 KRT23 NAGLU CCL23 EZH1 KAT2A CCL2 FKBP10 DHX58 KRTAP2-2 RAD51D MPP3 WNK4 SLC35G3 RAB11FIP4 MRM1 DDX52 KLHL11 MLLT6 KRTAP17-1 PIP4K2B CCL18 TMEM106A KRTAP9-9 EIF1 TCAP TAF15 PEX12 ZPBP2 DUSP3 SPMAP1 RAMP2 NT5C3B SLFN12L IFI35 ZNF207 COA3 DNAJC7 KRTAP9-3 GSDMA EVI2A PSMB3 KRT17 RDM1 ASIC2 RAPGEFL1 STAC2 COASY MED24 CFAP97D1 KRT222 SLFN12 KCNH4 TBC1D3B TMEM132E SLFN14 KLHL10 CDK5R1 CDC6 KRT36 PLEKHH3 RNF135 P3H4 PSMD11 TNS4 GRB7 CAVIN1 EPOP CCL3L3 VAT1 G6PC1 GAS2L2 SOCS7 KRTAP9-1 KRT32 RND2 GJD3 HAP1 KRTAP1-3 KRTAP4-3 HEATR9 RARA KRTAP3-3 MRPL45 DUSP14 RUNDC1 CNTD1 NEUROD2 BRCA1 OMG ACACA IGFBP4 PGAP3 ORMDL3 FNDC8 AOC2 KRT15 KRT26 MEOX1 KRTAP1-1 PIGW SUZ12 PCGF2 ZNF385C CCL7 SRCIN1 ZNF830 DHX8 KRTAP16-1 KRTAP2-1 CCL4 SYNRG TBC1D3G KRT40 CCR10 KRTAP4-9 PSMD3 KRTAP4-11 FBXL20 CCL1 RHOT1 KRT28 RPL23 GSDMB FBXO47 MSL1 HCRT KRT19 THRA KRT35 RPL27 DHRS11 PNMT KRT12 STAT5B NR1D1 ACLY STARD3 UTP6 ERBB2 ZNHIT3 GPR179 RETREG3 KRTAP4-12 CCL13 NKIRAS2 HNF1B EVI2B CCL14 AARSD1 ODAD4 RAB5C CCL4L1 CCL15 TMEM98 CSF3 STAT3 NLE1 KRT14 MYO1D CNP SLFN5 CCL16 NBR1 GAST IKZF3 ARHGAP23 TBC1D3F SMARCE1 KRT27 ADAP2 VPS25 CNTNAP1 BECN1 CACNB1 TADA2A LRRC37B KRTAP4-4 KRT33B MIEN1 CCT6B KRTAP4-6 TOP2A LHX1 TBC1D3C RFFL PSME3 KRT25 RHBDL3 KRT37 KRTAP2-4 COPRS LYZL6 GGNBP2 HSPB9 KRTAP1-5 CCL5 KRT9 KRTAP4-5 CCR7 CCL3 MLX ETV4 MED1 KRTAP3-2 KRT39 SLFN11 CDK12 RASL10B CISD3 KRTAP4-2 AOC3 LRRC3C KRTAP9-4 KRTAP9-2 KRTAP4-8 AP2B1 C17orf75 NF1 CCL3L1 KRT24 ARL4D TUBG2 KRT20 ARL5C KRT38 TBC1D3 CWC25 MYO19 PPP1R1B KRT33A PGBDF KRT13 HSD17B1 KRTAP4-1 KRT16 WIPF2 C17orf78 SLFN13 KRTAP4-7 SOST STAT5A SPACA3 CCL8 TBC1D3H LIG3

Column: Table1.XLSX-Sheet2-Unnamed_18
Caption: Click here for additional data file
Genes (10): TMEM80 EPS8L2 PNPLA2 SLC25A22 CRACR2B GATD1 CEND1 PIDD1 TALDO1 RPLP2

Column: Table1.XLSX-Sheet2-Unnamed_24
Caption: Click here for additional data file
Genes (101): ETS1 GLB1L3 BLID NTM JAM3 OR8G5 OR8G1 HSPA8 CRTAM ROBO3 OR8B12 PATE4 CLMP ESAM CCDC15 JHY OR10G9 FEZ1 NCAPD3 ACRV1 HEPN1 TMEM45B OR8D1 SPATA19 TMEM225 VSIG2 ROBO4 TMEM218 OR8B8 OR8B3 SNX19 NRGN IGSF9B ARHGAP32 BARX2 OR10G7 ZNF202 VPS26B CDON TIRAP DDX25 MSANTD2 OR10S1 PRDM10 UBASH3B OR6X1 PATE2 VWA5A OR10G4 RPUSD4 OR8D4 OPCML STT3A OR8A1 ST3GAL4 B3GAT1 THYN1 ACAD8 OR4D5 NFRKB PATE1 GRAMD1B GLB1L2 CHEK1 TP53AIP1 OR8D2 OR10G8 KCNJ1 ADAMTS15 SPA17 SIAE TBCEL PUS3 FOXRED1 OR6M1 DCPS EI24 PATE3 SORL1 HYLS1 SCN3B OR8B4 FLI1 PKNOX2 APLP2 SLC37A2 TECTA ADAMTS8 PANX3 FYRD1 KCNJ5 SC5D OR6T1 SIRAL1 HEPACAM BSX KIRREL3 OR8B2 ST14 SRPRA ZBTB44

Column: Table1.XLSX-Sheet2-Unnamed_25
Caption: Click here for additional data file
Genes (86): SCG5 DNAJC17 PHGR1 FSIP1 BUB1B OIP5 NSMCE3 GOLGA8G MEIS2 TYRO3 DLL4 BAHD1 LTK NUTM1 ARHGAP11A TSLIG3B KLF13 GPR176 OTUD7A KNL1 BMF ARHGAP11B ITPKA ZNF770 RTF1 TRPM1 EMC4 EMC7 GCHFR RHOV PPP1R14D CHAC1 THBS1 NOP10 KATNBL1 EXD1 ENTREP2 RPAP1 SRP14 FMN1 TJP1 DPH6 RMDN3 CDIN1 RYR3 INO80 RPUSD2 CCDC32 GJD2 GOLGA8F SPRED1 VPS18 EIF2AK4 ACTC1 AQR APBA2 RASGRP1 SPINT1 PGBD4 GREM1 NUSAP1 GOLGA8A KNSTRN ANKRD63 C15orf62 MGA ZFYVE19 PAK6 GOLGA8B CHRFAM7A IVD CHRNA7 RAD51 CHST14 HERC2 FAN1 CHRM5 SLC12A6 LPCAT4 NDUFAF1 TMCO5A AVEN PLCB2 CCDC9B DISP2 MTMR10

Column: Table1.XLSX-Sheet2-Unnamed_30
Caption: Click here for additional data file
Genes (23): D2HGDH PASK HDLBP KIF1A NEU4 BOK STK25 ATG4B AGXT GPR35 PDCD1 PPP1R7 ING5 GAL3ST2 AQP12B SNED1 DTYMK AQP12A MTERF4 ANO7 FARP2 THAP4 MAB21L4

Column: Table1.XLSX-Sheet2-Unnamed_31
Caption: Click here for additional data file
Genes (67): SLC8A2 SULT2A1 TPRX1 NTN5 DBP FTL CGB2 LHB RASIP1 SYNGR4 NUCB1 MAMSTR ODAD1 BICRA HSD17B14 KDELR1 TRPM4 NOP53 RUVBL2 CGB1 SACK1E CA11 GRWD1 FUT2 ZNF114 SPACA4 C19orf73 CARD8 KPTN GYS1 PLA2G4C SNRNP70 HRC BSPH1 FGF21 PLEKHA4 PPP1R15A CRX EHD2 RPL18 CGB8 KCNA7 KCNJ14 TULP2 NTF4 SPHK2 CGB7 LMTK3 SELENOW PPFIA3 LIG1 BCAT2 ELSPBP1 BAX NAPA GRIN2D TMEM143 DHDH CGB5 EMP3 ZNF541 CABP5 SULT2B1 IZUMO1 LIN7B FUT1 CYTH2

Column: Table1.XLSX-Sheet2-Unnamed_32
Caption: Click here for additional data file
Genes (13): TLCD3A GEMIN4 GLOD4 DOC2B RFLNB BHLHA9 VPS53 ABR TIMM22 LIAT1 NXN RPH3AL MRM3

Column: Table1.XLSX-Sheet2-Unnamed_34
Caption: Click here for additional data file
Genes (36): BCL7A PSMD9 HPD LRRC43 SETD1B B3GNT4 MORN3 HCAR2 VPS33A SBNO1 RHOF KNTC1 DIABLO DENR VPS37B ABCB9 TMEM120B PITPNM2 IL31 HCAR3 CLIP1 RSRC2 HCAR1 MTRFR MPHOSPH9 KMT5A KDM2B MLXIP ORAI1 CCDC62 CDK2AP1 ZCCHC8 OGFOD2 CFAP251 HIP1R ARL6IP4

Column: Table1.XLSX-Sheet2-Unnamed_37
Caption: Click here for additional data file
Genes (32): PLPBP ZNF703 TM2D2 RNF122 PLPP5 ADRB3 HTRA4 NRG1 ADGRA2 DUSP26 BRF2 LSM1 ADAM9 LETM2 ERLIN2 BAG4 DDHD2 GOT1L1 STAR NSD3 ASH2L MAK16 UNC5D RAB11FIP1 TACC1 FGFR1 TTI2 EIF4EBP1 POFUT3 ADAM32 PLEKHA2 KCNU1

Column: Table1.XLSX-Sheet2-Unnamed_38
Caption: Click here for additional data file
Genes (20): MYL5 ZNF721 FGFRL1 IDUA PCGF3 TMEM175 ZNF718 ZNF141 PIGG PDE6B DGKQ RNF212 ZNF595 GAK CPLX1 ZNF732 SLC26A1 SLC49A3 ATP5ME SPON2

Column: Table1.XLSX-Sheet2-Unnamed_39
Caption: Click here for additional data file
Genes (86): TIMM23 FAM25G UBE2D1 ALOX5 CHAT PRKG1 ASAH2B ZNF488 PHYHIPL CXCL12 RBP3 GPRIN2 RTKN2 CISD1 ZWINT AGAP4 TFAM RHOBTB1 ARID5B A1CF GDF2 ASAH2 SGMS1 DRGX NRBF2 ZNF365 ANK3 VSTM4 PCDH15 TMEM72 FAM170B PARG TMEM26 CCDC6 ADO AGAP6 JMJD1C RASSF4 MBL2 C10orf53 WASHC2A ZNF487 CSTF2T PGBD3 CDK1 SYT15 CABCOCO1 DEPP1 FAM13C ZNF239 ZFAND4 RET FAM25C ARHGAP22 OGDHL SLC16A9 MSMB OR13A1 HNRNPF ZNF485 IPMK ANXA8 BICC1 MAPK8 ANXA8L1 EGR2 LRRC18 ERCC6 ZNF22 AGAP9 DKK1 PTPN20 WDFY4 REEP3 CSGALNACT2 FXYD4 NCOA4 C10orf71 ANTXRL RASGEF1A SLC18A3 GDF10 ZNF32 TMEM273 WASHC2C FRMPD2

Column: Table1.XLSX-Sheet2-Unnamed_40
Caption: Click here for additional data file
Genes (76): DDX1 ROCK2 ALLC CYRIA NT5C1B OSR1 RAD51AP2 PUM2 CYS1 SH3YL1 NT5C1B-RDH14 TRIB2 SMC6 MBOAT2 ITGB1BP1 PDIA6 RNASEH1 COLEC11 ID2 ACP1 TAF1B CMPK2 EIPR1 PXDN VSNL1 TPO SNTG2 WDR35 MYCN TRAPPC12 ADAM17 LPIN1 RHOB YWHAQ ALKAL2 NTSR2 RPS7 HS1BP3 ADI1 GREB1 ASAP2 RNF144A RSAD2 ATAD2B LRATD1 KCNS3 ODC1 KLHL29 GRHL1 TTC32 KIDINS220 SOX11 MATN3 MSGN1 RRM2 SDC1 CIMIP5 IAH1 ATP6V1C2 GDF7 FAM110C CPSF3 NBAS HPCAL1 E2F6 KLF11 LDAH NOL10 APOB MYT1L GEN1 SLC66A3 KCNF1 RDH14 LAPTM4A TMEM18
